Paper: PMC10241979
Source: Rummagene, which extracts columns of genes from supplementary tables. Genes are given as human symbols even where the study used another organism, and not in the table's order.

Column: mmc3.csv--Table_S3_R-indexed_association_gene_set_weighting_coefficients_related_to_Figure_1; mmc2.csv--Table_S2_list_of_differentially_expressed_genes_between_PDB3_and_RDB2_related_to_Figure_1
Caption: See also Figures S1–**S3**  Table S3. R-indexed association gene set weighting coefficients, related to Figure 1
Genes (1003): A2ML1, AARD, AASS, ABAT, ABCA3, ABCA7, ABCC5, ABCC6, ABI2, ABI3BP, ACAT1, ACKR2, ACOT4, ACOT9, ACSM3, ACTL10, ACY3, ADAM15, ADAM2, ADAM28, ADAMTS1, ADCY7, ADGRD1, ADGRE2, ADGRF1, ADGRF5, ADGRV1, ADRB1, ADRB2, ADTRP, AFF3, AGER, AHCYL2, AK1, AK4, AKAP12, AKR1B1, AKR1B15, AKR1C3, ALDH1A1, ALDH1L1, ALDH3A1, ALDH3B2, ALOX15B, ALOX5, ALPL, ALX1, AMPD3, ANKFN1, ANKRD29, ANOS1, ANXA2R, ANXA6, AP2A2, AQP1, AQP4, AQP5, ARC, ARHGAP10, ARHGAP24, ARHGAP31, ARHGAP44, ARHGEF19, ARHGEF26, ARL13B, ARL4D, ASRGL1, ATF3, ATG16L2, ATN1, ATP10A, ATP10B, ATP13A4, ATP1B2, AXIN2, AXL, B3GNT3, B3GNT8, BACE2, BAG2, BASP1, BCAS1, BCAT1, BCAT2, BCL2A1, BCL2L15, BDH2, BDKRB1, BEND5, BEX2, BIRC3, BLNK, BMAL2, BMP4, BMP8A, BNIPL, BPGM, BRD2, BRDT, BST1, BST2, BTBD16, BTG2, C11orf96, C14orf132, C16orf89, C1QTNF6, C1R, C2CD4A, C2CD4B, C4BPA, C4BPB, C6orf141, C9orf152, CA2, CAB39L, CACHD1, CACNA2D2, CADM1, CAMK1D, CAMK2N1, CAMTA2, CAPN13, CAPN3, CAPN5, CARD11, CASP7, CATSPERT, CAV1, CAVIN1, CAVIN3, CBX4, CCDC160, CCDC85B, CCDC88A, CCL2, CCN1, CCN2, CCN5, CCND1, CD300A, CD302, CD320, CD83, CD99, CDCA7, CDH15, CDKL2, CDKN1A, CDKN1C, CDKN2A, CDKN2B, CEBPA, CEBPB, CEBPD, CECR2, CELF2, CELSR2, CERS4, CES1, CES3, CFAP221, CFAP251, CFB, CFTR, CHI3L1, CHIA, CHST4, CIART, CIMAP3, CIRBP, CISH, CIT, CITED2, CITED4, CKB, CKMT1B, CLCNKB, CLDN18, CLIC2, CLIC6, CLMN, CLU, CLUL1, CNTN3, COL18A1, COL27A1, COL4A3, COL8A1, COLEC12, COXFA4L3, CPE, CPNE4, CPQ, CRACR2A, CREB3L1, CREG2, CRISP2, CRISP3, CRTAC1, CRTC1, CRYBG2, CSF1, CSF2RA, CSGALNACT1, CSRNP3, CSRP2, CTSB, CTSE, CTSF, CXCL1, CXCL14, CXCL2, CXCL5, CXCL6, CYBB, CYBRD1, CYFIP2, CYP1B1, CYP2B6, CYP2E1, CYP2S1, CYP3A5, CYP4B1, DAB2, DAND5, DAPP1, DBP, DDHD1, DDIAS, DDIT3, DDX3Y, DEGS2, DGAT2, DGKA, DHDH, DHRS9, DIXDC1, DKK1, DLC1, DLD, DLX3, DMBT1, DMKN, DMRTA1, DNAJB1, DNAJC15, DPP4, DRC11, DUOX1, DUOXA1, DUSP2, DUSP6, DVL1, DYNC1I1, DYNC2H1, ECEL1, EFEMP1, EFNA2, EFNA5, EFNB1, EGLN3, EGR1, EGR2, EIF1AY, EIF4EBP3, EIF5AL1, ELAPOR1, ELN, ELOVL6, EMB, EN2, ENO2, ENPP1, ENTPD8, ENTREP1, ENTREP2, EPB41L3, EPHA2, EPHB3, EPHX1, EPN3, EPS8L3, ERAP2, ERICH2, ERO1A, ERO1B, ESAM, ESR1, ESYT3, ETV1, ETV5, EVA1A, EVA1C, EVL, EXOC3L4, EXTL2, EYA2, F2RL1, F3, FAAH2, FABP3, FABP5, FADS1, FADS2, FADS3, FAHD2B, FAM117A, FAM168A, FAM171A1, FAM171B, FAM184A, FAM20A, FAM229B, FAR2, FBLN2, FBLN5, FBXL16, FCGRT, FCHO1, FDX2, FERMT2, FEZ1, FFAR4, FGF13, FGF18, FGFR1, FGFR2, FHL2, FHOD1, FILIP1, FLCN, FLNA, FLRT3, FLT4, FN1, FNIP2, FOS, FOSB, FOSL1, FOXA2, FOXJ1, FOXP4, FRMD3, FRY, FSCN1, FSTL1, FTL, FUT3, FZD2, GABRE, GADD45B, GADD45G, GALNT12, GALNT5, GALNT7, GARIN5A, GAS6, GATA6, GATM, GCNT3, GDF15, GDPD3, GEM, GFRA3, GGH, GGTLC1, GIGYF1, GIMAP2, GJA1, GJB2, GJB4, GLB1L3, GLCCI1, GLS, GLS2, GNG4, GNG7, GOLIM4, GOLM1, GPR35, GPR37, GPR68, GPR87, GPRIN3, GPX3, GPX8, GRB10, GRB14, GSDMC, GSTA1, GSTA4, GSTM1, GSTM2, GSTM3, GUCY1A1, GUCY1B1, H2AC17, H3C1, HABP2, HAS3, HAUS5, HBEGF, HCLS1, HEG1, HEXB, HGD, HHLA2, HIP1, HIRIP3, HIVEP3, HLA-DMB, HLA-DOA, HLA-DPA1, HLA-DQB1, HLA-DQB2, HMCN2, HOMER2, HOPX, HORMAD1, HOXD1, HS3ST6, HSD17B6, HTR3A, HTRA1, HUNK, HYCC1, ICAM1, ICAM4, ICAM5, ID2, ID4, IDH1, IDO1, IER2, IER3, IFI27, IFI27L1, IFI27L2, IFI44, IFI44L, IFI6, IFIT1, IFITM1, IFITM2, IGF2BP3, IGFBP2, IGFBP3, IGFBP4, IGFBP7, IGFLR1, IKBKE, IKZF4, IL13RA2, IL17RB, IL19, IL2RG, INPP4B, IQCN, IRF5, IRX2, IRX3, IRX5, ISG15, ITGA1, ITGA2, ITGAM, ITGB1, ITGB2, ITM2C, ITPR2, ITPRID1, IVD, JAG1, JCAD, JDP2, JPH1, JSRP1, JUN, JUNB, JUND, KANK4, KCND2, KCNE3, KCNJ15, KCNJ2, KCNK5, KCNN3, KCTD3, KDM6B, KHDRBS2, KHDRBS3, KLF13, KLHL35, KLHL5, KLK11, KLK5, KLK6, KLK7, KLK8, KLRG2, KMO, KRT16, KRT80, KYNU, LAMB3, LARGE2, LBH, LCN2, LDHA, LDHB, LDHD, LDLR, LEKR1, LENG1, LEPR, LGALS4, LGMN, LMO2, LMO4, LOXL2, LPCAT1, LRAT, LRIG1, LRIG2, LRP1, LRP11, LRP2, LRP6, LRRC25, LRRC36, LRRC75B, LRRK2, LRRN4, LURAP1L, LYPD5, MACIR, MAFB, MAGEH1, MAGI3, MAP1LC3A, MAP2, MAP3K3, MAP6, MAZ, MB21D2, MBIP, MCAM, MCC, MDC1, MED26, MEF2C, MEGF9, MELTF, MET, MGP, MICOS13, MIDN, MKRN2OS, MKRN3, MLF1, MLLT1, MMD, MMP17, MMP28, MOB3B, MPP1, MPV17L, MPZL2, MRC2, MRPL4, MS4A15, MS4A18, MSRB1, MT1E, MT1F, MT1X, MT2A, MTAP, MTARC1, MTRFR, MTSS1, MUC13, MUC20, MUC4, MUCL3, MVB12B, MXRA5, MXRA8, MYC, MYLIP, MYO3A, MYO3B, MYO9B, NAAA, NAB2, NAIP, NAPSA, NAV3, NBL1, NCCRP1, NCDN, NCKAP5, NCOR2, NDNF, NECAB3, NECTIN3, NEURL1B, NEXN, NFIX, NHS, NHSL1, NIBAN1, NICOL1, NINJ2, NIPAL2, NKX2-1, NKX2-8, NMU, NOD1, NPC2, NPTX1, NR0B2, NR1D1, NR4A1, NR4A3, NRP2, NRSN2, NSG1, NUCB2, NUDT2, NUMBL, NUP210L, NUPR1, ODAM, ODC1, OPN3, ORM1, ORM2, OXCT1, P3H2, PAIP2B, PALM3, PAM, PANX2, PBX2, PCDH7, PCDHA10, PCDHA13, PCDHB13, PCDHB2, PCDHGA2, PCDHGB1, PCDHGB5, PCP4L1, PCSK1N, PDE10A, PDE4C, PDE6G, PDE8B, PDPN, PDZD2, PEBP4, PECAM1, PEG10, PEG3, PER1, PER3, PFKP, PFN2, PGC, PGCKA1, PGGHG, PGK1, PGM2, PHACTR1, PHGDH, PHLDB1, PHYHD1, PID1, PIGR, PITX1, PKD1L2, PKIG, PKP2, PLA2G4A, PLA2R1, PLAAT3, PLAC8, PLAU, PLBD1, PLEKHB1, PLEKHG2, PLEKHG4B, PLEKHS1, PLK3, PLLP, PLXNA2, PMP22, POF1B, POLR2L, POMC, POP5, POU3F1, PPM1H, PPM1K, PPP1R14C, PPP1R15A, PPP1R1B, PRAME, PRDM16, PRF1, PRICKLE1, PRKCZ, PRKD1, PROKR2, PROS1, PRR3, PRSS21, PRSS50, PRX, PSCA, PSIP1, PTAFR, PTCH2, PTGES, PTGS2, PTK7, PTMS, PTPN13, PTPRR, PTPRZ1, PTTG1, RAB3A, RAB6B, RAB8B, RAB9A, RAP1GAP, RARB, RASD1, RASGRF1, RASGRP3, RASL11A, RASL11B, RASSF9, RBP1, RCN3, RCOR1, REC8, RERG, RETREG1, RFX2, RGL3, RGN, RGS10, RGS16, RGS2, RGS3, RHCG, RHOV, RHPN2, RILPL2, RIMKLA, RIPOR3, RMDN2, RNASE1, RNF130, RNF183, RNF186, RNF212, RNF24, ROM1, ROS1, RP1, RPL28, RPS4Y1, RRAD, RRAGD, RTKN2, RTN4RL2, RXRB, S100A9, S100P, SAA1, SAA2, SAA2-SAA4, SACS, SALL2, SAT2, SBK1, SCARF1, SCCPDH, SCD, SCD5, SCGB3A1, SCGB3A2, SCN1B, SCNN1B, SCTR, SCUBE3, SDC2, SEC14L4, SEMA4A, SERHL2, SERPINE1, SERPING1, SERPINH1, SESN3, SFN, SFSWAP, SFTPA2, SFTPB, SFTPD, SFXN2, SGSM3, SH3BP4, SH3BP5, SH3KBP1, SHFL, SHISA2, SHISA4, SHROOM4, SKIDA1, SLC10A1, SLC15A1, SLC16A1, SLC16A10, SLC16A3, SLC18B1, SLC1A1, SLC1A2, SLC20A1, SLC22A3, SLC22A31, SLC25A19, SLC25A42, SLC26A9, SLC2A1, SLC2A11, SLC34A2, SLC38A1, SLC39A8, SLC41A1, SLC41A2, SLC43A1, SLC43A3, SLC44A1, SLC47A1, SLC60A1, SLC7A8, SLC9A5, SLC9A7, SLCO4A1, SMAD7, SMAGP, SMIM1, SMIM3, SMIM31, SMOC1, SMS, SNAI1, SNRNP25, SNTB1, SNX22, SOCS1, SOD3, SORCS2, SOWAHB, SPAG4, SPARC, SPESP1, SPMIP8, SPRED1, SPRED2, SPRY4, SSBP3, ST14, ST3GAL4, ST3GAL6, ST6GAL1, ST6GALNAC4, STARD4, STEAP3, STK11, STK24, STK33, STS, STXBP1, SUCLG2, SULT1A1, SULT2B1, SUSD1, SUSD2, SVOPL, SYDE2, SYK, SYNE1, SYNE4, SYPL1, SYT2, SYTL2, TAF4B, TAOK2, TBC1D1, TBC1D24, TBC1D4, TENT5B, TENT5C, TET1, TFF3, TFPI2, TGM2, TH, THSD7A, TIGD2, TIMP3, TLE3, TLR1, TMEM108, TMEM117, TMEM130, TMEM139, TMEM160, TMEM163, TMEM176A, TMEM176B, TMEM238, TMEM243, TMEM37, TMEM40, TMEM64, TMEM71, TMEM98, TMPRSS11E, TMPRSS3, TMT1A, TNFSF15, TNNC2, TNS1, TNS2, TPK1, TPPP, TPPP3, TPST1, TRIM31, TRIM46, TRNP1, TRPM8, TSHZ3, TSPAN1, TSPAN4, TSPAN7, TSPYL2, TSPYL4, TTBK2, TTYH1, TUBA1A, TUBA4A, TULP2, TUSC3, TYW3, UACA, UBD, UBE2S, UBTD1, UCK2, ULK1, UPK2, USE1, USP44, UTY, VAMP2, VEGFA, VGLL1, VILL, VIM, VMO1, VOPP1, VTCN1, VWA5A, WASF1, WNT10A, WNT3A, WNT5B, XAF1, XAGE5, ZBED3, ZBTB16, ZCCHC24, ZDHHC11, ZDHHC15, ZFHX4, ZFP36L1, ZFP90, ZFY, ZHX3, ZNF331, ZNF358, ZNF385B, ZNF503, ZNF703, ZNRF3, ZSWIM4
